Paper: PMC6525321 (part 7 of 8)
Gene lists read by software from the paper's tables and supplementary files (Rummagene). Names were converted to human gene symbols, whatever the organism studied; row order is not kept.

Column: mmc9.xlsx-UCEC-Gene_symbol
Caption: Bonferroni-corrected p < 0.05, |log2(fold change)| > 1, and log2(count per million) > 3) (**Table S8**)  Table S8. Differentially Expressed Genes across Eight TCGA Cancer Types, Related to Figure 7
Genes (1864): A2M, AASS, ABCA7, ABCB1, ABCC1, ABCC3, ABCG1, ABCG2, ABHD11, ABHD3, ABHD5, ABI3BP, ACACA, ACACB, ACBD4, ACKR1, ACSL3, ACSS3, ACTA2, ACTG2, ACTN1, ACVRL1, ADAM17, ADAM8, ADAM9, ADAMTS1, ADAMTS5, ADAMTSL4, ADARB1, ADCY3, ADCY9, ADCYAP1R1, ADGRA2, ADGRF1, ADGRF5, ADGRG1, ADGRL4, ADGRV1, ADH1B, ADISSP, ADK, ADM, ADM2, ADORA1, ADRA2C, AEBP1, AFF2, AFF3, AGFG2, AGMAT, AGRN, AHNAK, AIFM1, AK1, AKAP12, AKR1B10, AKR1C1, AKR1C2, AKR1C3, AKT3, ALAS1, ALDH18A1, ALDH1A1, ALDH1A2, ALDH1A3, ALDH1B1, ALDH1L1, ALDH3B2, ALPK3, ALPL, AMBP, AMMECR1, AMN, ANG, ANGPTL2, ANGPTL4, ANK2, ANOS1, ANP32E, ANPEP, ANTXR1, ANXA1, ANXA6, AOC3, AOPEP, AP1M2, APBA2, APBB1, APH1B, APLNR, APLP1, APOBEC3B, APOBEC3C, APOBEC3G, APOC1, APOD, APOL1, APOL3, APOLD1, APOO, AQP1, AQP5, AR, ARHGAP10, ARHGAP11A, ARHGAP44, ARHGEF10, ARHGEF15, ARHGEF16, ARHGEF17, ARHGEF38, ARHGEF5, ARHGEF6, ARID3A, ARID3B, ARID5A, ARL2, ARL4C, ARL6IP1, ARMCX1, ARMCX4, ARRB1, ASCL2, ASF1B, ASMTL, ASPM, ASPN, ASRGL1, ATAD2, ATF3, ATP13A2, ATP2B4, ATP2C2, ATP5MF, ATP6V0E2, ATP7B, ATP8B2, AURKA, AURKB, AVL9, AXL, AZGP1, B3GNT3, B4GALT1, BAG2, BAIAP2L2, BAK1, BARX1, BAZ1A, BCAT1, BCL11A, BCL2, BCL2L11, BCL2L2, BDH1, BDKRB2, BICDL1, BIK, BIRC5, BLM, BLNK, BMAL2, BMERB1, BMP7, BMP8A, BMPR1B, BNC2, BNIP3, BORA, BPNT1, BRCA1, BRIP1, BSPRY, BTG2, BUB1, BUB1B, BZW2, C11orf68, C14orf132, C1QTNF1, C1R, C1S, C1orf116, C1orf21, C1orf54, C3orf18, C4BPA, C7, CA11, CA2, CA8, CAB39L, CABYR, CACNA1C, CACNA1H, CALCA, CALCOCO1, CALCRL, CALD1, CALHM2, CALML3, CALR, CAMK1, CAMK2G, CAMKMT, CAND2, CAP2, CARMIL1, CASP3, CASP6, CAV1, CAV2, CAVIN1, CAVIN2, CAVIN3, CBLC, CBX2, CBX6, CBX7, CCDC6, CCDC69, CCDC85B, CCL18, CCL2, CCL20, CCL21, CCN1, CCN2, CCN4, CCNA2, CCNB1, CCNB2, CCND2, CCNE1, CCNE2, CCNF, CCNJ, CCNJL, CCNO, CCT5, CD200, CD22, CD24, CD248, CD2AP, CD34, CD81, CD93, CD99, CDC20, CDC25A, CDC42EP2, CDC42EP3, CDC42SE1, CDC45, CDC6, CDC7, CDCA3, CDCA4, CDCA8, CDCP1, CDH1, CDH11, CDH13, CDH5, CDH6, CDK1, CDK16, CDKN2A, CDKN2B, CDKN3, CDON, CDT1, CEACAM1, CEACAM5, CEACAM6, CEBPD, CEL, CELF2, CELSR1, CELSR3, CENPE, CENPF, CENPM, CENPN, CENPO, CEP112, CEP55, CEP72, CEP85, CES3, CFB, CFD, CFTR, CHAF1A, CHAF1B, CHD7, CHEK1, CHEK2, CHGA, CHIT1, CHKA, CHPT1, CHRD, CHRDL1, CILP, CIRBP, CITED2, CKAP2, CKB, CKS1B, CKS2, CLDN1, CLDN16, CLDN3, CLDN4, CLDN5, CLDN7, CLDN9, CLEC11A, CLEC2B, CLGN, CLIC2, CLIC3, CLIC4, CLIP3, CLIP4, CLPB, CLSPN, CLSTN2, CLU, CMKLR1, CNIH4, CNN1, CNTNAP1, COL14A1, COL15A1, COL16A1, COL17A1, COL3A1, COL5A1, COL6A1, COL6A2, COL6A3, COL9A1, COL9A2, COL9A3, COLEC12, COMP, COQ8A, CORO2A, COX5A, COXFA4L2, CP, CPE, CPLX2, CPQ, CRIM1, CRIP1, CRISPLD2, CRLF1, CRMP1, CROCC, CRTAC1, CRTAP, CRY2, CRYAB, CRYBG2, CSDC2, CSGALNACT1, CSPG4, CSPG5, CSRP1, CST1, CST2, CST4, CSTB, CSTF2, CTF1, CTIF, CTNNA2, CTNND2, CTSC, CTSF, CTSK, CTSO, CXADR, CXCL1, CXCL10, CXCL11, CXCL12, CXCL14, CXCL5, CXCL8, CXCL9, CYBA, CYBRD1, CYP1B1, CYP4F11, CYRIB, CZIB, DAB2, DACT1, DAPP1, DARS2, DBF4, DBI, DBNDD1, DCAF13, DCHS1, DCLK1, DCN, DDIT4, DDX11, DDX21, DDX39A, DEFB1, DENND2A, DENND2B, DENND2D, DEPDC1, DEPP1, DEPTOR, DES, DHCR7, DHFR, DHRS12, DHRS2, DHTKD1, DIAPH3, DIPK2B, DIXDC1, DKK1, DKK3, DLC1, DLG4, DLGAP5, DLX5, DLX6, DMBT1, DMD, DMPK, DNA2, DNAJB4, DNAJB5, DNAJC10, DNAJC22, DNM1, DNMT1, DNMT3A, DNMT3B, DOK3, DONSON, DOP1B, DPEP1, DPP3, DPP4, DPT, DPYD, DPYSL2, DPYSL3, DRC3, DSC2, DSCC1, DSG2, DSN1, DSP, DSTN, DTL, DTNB, DTWD1, DTYMK, DUSP1, DZIP1, E2F1, E2F2, E2F3, E2F5, E2F8, EBP, ECE2, ECM1, ECT2, EDN2, EDNRA, EEF1A2, EFEMP1, EFEMP2, EFHD1, EFNA1, EFNA3, EFNA4, EFNA5, EFS, EGFL6, EGFL7, EGLN3, EGR1, EGR2, EGR3, EHBP1, EHBP1L1, EHD2, EHF, EID1, EIF2AK2, EIF4EBP1, ELAPOR1, ELF3, ELOVL6, ELP3, EMCN, EMILIN1, EMP3, ENC1, ENG, ENO1, ENPEP, ENPP1, ENPP2, ENPP4, ENTPD1, ENTPD3, ENTPD7, EPAS1, EPB41L3, EPB41L4B, EPCAM, EPHA1, EPHA7, EPHB2, EPHB6, EPHX2, EPPK1, EPS8L2, ERBB2, ERBB3, ERBB4, ERG, ERMP1, ERO1A, ERVMER34-1, ESM1, ESPL1, ESRP1, ESRP2, ESRRG, ETV4, EVC, EVPL, EXO1, EXPH5, EYA2, EZH1, EZH2, EZR, F11R, F12, F2RL1, F8, FA2H, FABP3, FABP5, FADS2, FAM107A, FAM117A, FAM174B, FAM50B, FANCA, FANCI, FAP, FASN, FASTKD1, FAT2, FAT4, FBLN5, FBN1, FBN2, FBXL6, FBXL7, FBXO17, FBXO21, FBXO31, FBXO5, FCHO1, FEN1, FERMT2, FES, FGF18, FGFR3, FGFR4, FGL2, FGR, FHL1, FHL2, FHL3, FILIP1L, FIRRM, FLAD1, FLI1, FLNA, FLNC, FLT4, FMOD, FNBP1, FNBP1L, FOLH1, FOS, FOSB, FOXA1, FOXC1, FOXJ2, FOXM1, FOXN3, FOXO1, FOXO4, FPR3, FRAS1, FRAT2, FRY, FSTL3, FUT2, FUT3, FXYD1, FXYD3, FXYD5, FXYD6, FYCO1, FYN, FZD10, FZD4, FZD5, FZD7, FZD8, GAB1, GAB2, GABARAPL1, GABBR1, GAD1, GADD45B, GADD45G, GALE, GALNT12, GALNT14, GALNT3, GALNT6, GALNT7, GAMT, GAPDH, GAS1, GAS6, GAS7, GASK1B, GATA6, GATM, GBP2, GCH1, GCHFR, GCNT1, GCNT2, GCNT3, GDF15, GEM, GFPT1, GFPT2, GFRA1, GFUS, GGCT, GGH, GGT5, GIMAP4, GIMAP6, GINS1, GINS2, GINS4, GIPC1, GJA4, GJB3, GJC1, GLB1, GLDC, GLI3, GLIPR1, GLRX, GMDS, GMIP, GMNN, GNA15, GNAZ, GNG11, GNLY, GOLM1, GPATCH2, GPI, GPM6B, GPR132, GPR161, GPR162, GPR35, GPRASP1, GPRC5A, GPSM2, GPX2, GRAP, GRB14, GRB7, GREB1, GREM1, GREM2, GRHL2, GRIN2D, GRIP1, GRK5, GSDMB, GSDME, GSN, GSR, GSTCD, GSTM1, GSTM2, GTF2IRD2B, GTSE1, GUCY1A2, GYPC, H1-2, H2AC25, H2AC6, H2AX, H2AZ1, H2BC12, H2BC21, H2BC5, H6PD, HAND2, HAPLN1, HBB, HBEGF, HCFC1R1, HCFC2, HDAC5, HDGF, HEATR3, HEBP1, HEG1, HELLS, HEPH, HES2, HEY1, HEYL, HGD, HIC1, HIF1A, HILPDA, HIP1R, HJURP, HK2, HLA-DMB, HLA-E, HLCS, HMBS, HMGA1, HMGA2, HMGB3, HMGCR, HMGCS1, HMMR, HNF1A, HNMT, HOMER2, HOOK1, HOPX, HOXA11, HOXB2, HOXB6, HOXB7, HOXC10, HOXD10, HOXD9, HP, HPCAL1, HS6ST1, HSD17B11, HSD17B14, HSPA14, HSPA6, HSPB6, HSPB7, HSPB8, HSPE1, HTATIP2, HTRA1, HYOU1, ICA1, ID4, IDH1, IDH2, IDO1, IFFO1, IFI27, IFI44, IFI44L, IFI6, IFIT1, IFITM2, IGF1, IGF2BP2, IGF2BP3, IGFBP2, IGFBP4, IGFBP5, IGFBP6, IGFBP7, IGSF1, IGSF3, IKBKE, IKZF2, IL11RA, IL15RA, IL16, IL18, IL1R2, IL1RN, IL33, IL6ST, ILF2, ILK, IMPA2, INA, INAVA, INCENP, INPP5A, INSR, INTS7, IQGAP2, IRF6, IRF7, IRS1, IRS2, ISG15, ISG20, ISLR, ITGA4, ITGA7, ITGB6, ITGB8, ITM2A, ITPKB, ITPR1, ITPR3, IVNS1ABP, JAM2, JAM3, JCAD, JPH2, JPT1, JUN, JUNB, JUND, KANK2, KANK3, KCNG1, KCNH2, KCNK1, KCNK5, KCNMA1, KCNMB1, KCNN3, KCTD12, KCTD15, KCTD17, KDM5B, KDR, KIF11, KIF14, KIF15, KIF18A, KIF18B, KIF1A, KIF20A, KIF20B, KIF22, KIF23, KIF24, KIF26B, KIF2A, KIF2C, KIF4A, KIF5C, KIFC1, KLF2, KLF4, KLF5, KLF6, KLF9, KNL1, KNTC1, KPNA2, KRT13, KRT14, KRT15, KRT16, KRT18, KRT19, KRT5, KRT6A, KRT6B, KRT7, KRT8, L1CAM, L2HGDH, LACTB2, LAD1, LAG3, LAMA1, LAMA2, LAMA4, LAMB2, LAMB3, LAMC2, LAMP3, LAPTM4B, LBH, LCAT, LCN2, LDB2, LDHA, LEFTY2, LEPR, LGALS1, LGMN, LGR4, LGR5, LHFPL6, LIFR, LILRB4, LIMS2, LIPG, LLGL2, LMCD1, LMNA, LMNB1, LMNB2, LMO7, LMOD1, LNPEP, LOC728392, LPAR2, LPAR6, LPCAT1, LPP, LRBA, LRCH1, LRP1, LRP2, LRP4, LRP8, LRRC32, LRRC59, LRRC8B, LRRC8D, LRRC8E, LRRN2, LSM4, LSP1, LSR, LTB, LTBP2, LTBP3, LTBP4, LTF, LUM, LY6D, LYPD3, LYPLA1, LYZ, MAB21L4, MACROH2A1, MAD2L1, MAF, MAGEH1, MAL, MAMLD1, MAN1C1, MAOA, MAOB, MAP1A, MAP2, MAP2K6, MAP3K12, MAP3K20, MAP3K3, MAP3K5, MAP7, MAP7D3, MAPK10, MAPK11, MAPK13, MAPK3, MASP1, MBNL2, MCAM, MCC, MCCC2, MCM10, MCM2, MCM4, MCM6, MDFI, MDFIC, ME3, MECOM, MECP2, MEF2C, MEF2D, MEIS2, MELK, MEST, MET, MFAP2, MFAP3L, MFAP4, MFAP5, MFHAS1, MFNG, MGAT4A, MGP, MIA2, MICAL2, MICB, MID2, MIS18A, MITF, MKI67, MLPH, MME, MMP1, MMP12, MMP15, MMP19, MMP7, MMP9, MMRN1, MMRN2, MOB3B, MOCOS, MORN1, MPDZ, MPHOSPH9, MPRIP, MRAS, MRC2, MREG, MRPL13, MRPL15, MSH2, MSI1, MSLN, MSR1, MST1R, MSX1, MT1F, MT1G, MTARC1, MTHFD2, MTMR11, MUC1, MUC4, MUC5B, MX1, MX2, MXD3, MXRA7, MXRA8, MYB, MYBL2, MYH11, MYH14, MYH7B, MYL9, MYLK, MYO10, MYO15B, MYO19, MYO1B, MYO6, MZB1, NAA40, NACAD, NACC2, NALF2, NAV2, NBEA, NBEAL2, NCALD, NCAM1, NCAPD2, NCAPD3, NCAPG, NCAPG2, NCAPH, NCF2, NCS1, NCSTN, NDC80, NDN, NDRG2, NDRG4, NDUFV2, NEBL, NECTIN1, NECTIN3, NEK2, NES, NETO2, NEU1, NFASC, NFATC1, NFATC4, NFE2L3, NFIC, NIBAN1, NID1, NIPSNAP1, NLRP1, NLRP2, NME1, NMT2, NOTCH4, NPL, NPR1, NPR2, NPTX2, NQO1, NR2F1, NR2F2, NR2F6, NR3C1, NR4A1, NR4A2, NRAS, NRCAM, NRGN, NRTN, NRXN2, NSD2, NTS, NUP155, NUP210, NUSAP1, NXPH4, NXT2, OAS1, OAS2, OAS3, OASL, OCLN, ODAM, OGDHL, OGN, OLFM1, OLFM4, OLFML1, OLFML2A, OLFML3, ONECUT2, OPLAH, ORC1, ORC6, ORM1, OSBP2, OSBPL1A, OSBPL3, OSR2, OTUB2, OVGP1, OVOL1, OVOL2, P2RY2, P3H2, P3H3, P4HB, PACC1, PADI2, PAFAH1B3, PAK1IP1, PAK6, PALLD, PALM, PALMD, PAMR1, PANK3, PAQR4, PAQR6, PARM1, PARP1, PARVA, PASK, PATJ, PAX8, PBK, PBX1, PBX3, PCCB, PCDH12, PCDHGC3, PCK2, PCLAF, PCNA, PCOLCE, PCSK1N, PCSK7, PDE4A, PDE5A, PDE8B, PDGFD, PDGFRA, PDGFRB, PDGFRL, PDIA4, PDIA6, PDK1, PDK2, PDK4, PDLIM2, PDLIM3, PDLIM4, PDLIM7, PDP1, PDZD8, PDZK1IP1, PDZRN3, PECAM1, PEG10, PEG3, PER1, PER3, PERP, PFKFB2, PFKFB4, PGAP6, PGBD5, PGD, PGGHG, PGK1, PGM5, PGP, PGR, PHF1, PHLDA2, PI15, PIGR, PIK3IP1, PIK3R3, PIM1, PIMREG, PITPNM3, PITX1, PKD2, PKIG, PKMYT1, PKP1, PKP3, PLA2G4A, PLA2R1, PLAT, PLAUR, PLCH1, PLEK2, PLEKHB1, PLEKHG6, PLK1, PLK4, PLN, PLOD2, PLPP1, PLPP2, PLS1, PLSCR4, PLVAP, PLXDC1, PLXND1, PMAIP1, PMP22, PNMA3, PNP, PODXL2, POLQ, POSTN, POU6F1, PPA1, PPAT, PPFIA4, PPIF, PPM1F, PPP1CA, PPP1R12B, PPP1R13L, PPP1R14B, PPP1R15A, PRC1, PRELP, PREX2, PRKAR1B, PRKAR2B, PRKCA, PRKCZ, PRKD1, PRKDC, PRLR, PRNP, PROCR, PRODH, PROM1, PROS1, PROSER1, PRPH, PRR11, PRR15L, PRR7, PRRG2, PRRG4, PRSS21, PRSS22, PRSS8, PRUNE2, PSAT1, PSCA, PSD, PSD4, PSMD12, PSMD14, PSRC1, PSTPIP2, PTAFR, PTBP3, PTCH1, PTCH2, PTGDS, PTGER3, PTGIS, PTGS2, PTN, PTPN21, PTPN4, PTPN6, PTPRB, PTPRJ, PTTG1, PUS7L, PYCR1, R3HDM1, RAB11FIP1, RAB11FIP4, RAB11FIP5, RAB15, RAB20, RAB23, RAB25, RAB31, RAB3D, RAB3IL1, RAB8B, RABIF, RAC3, RACGAP1, RAD51, RAD51AP1, RAD54B, RAD54L, RAI2, RAMP1, RAMP2, RAMP3, RANBP17, RAP1GAP, RAP2C, RAPGEFL1, RARRES2, RASA3, RASAL1, RASIP1, RASL12, RASSF2, RASSF4, RASSF8, RBFOX2, RBM47, RBMS3, RBP4, RBPMS, RCAN2, RCAN3, RCBTB2, RCC1, RCN3, REC8, RECQL4, REEP4, RELN, RET, RFC3, RFC4, RFTN1, RFWD3, RFX2, RFX3, RGS2, RGS5, RHBDF2, RHOB, RHOBTB2, RIPK2, RIPK4, RIPOR1, RIPOR2, RMI1, RNASE4, RNASEH2A, RNF144A, RNF24, RNF43, RNFT1, RNFT2, ROBO4, ROR2, RPL39L, RPL9, RPN2, RPS23, RPS27, RPS6KA1, RPS6KA2, RRAD, RRAS, RRM2, RUNX2, RUNX3, RUSC2, RYR1, S100A1, S100A11, S100A14, S100A2, S100A8, S100A9, S1PR1, SAMD4A, SAP30L, SAT1, SATB1, SCARA3, SCARF1, SCD, SCGB2A1, SCIN, SCNN1A, SCNN1B, SCNN1G, SCYL2, SDC1, SDF2L1, SDHAF3, SEC14L2, SEC23B, SEL1L3, SELENOP, SEMA3A, SEMA3B, SEMA3E, SEMA3G, SEMA4A, SEMA6B, SEPHS2, SERINC1, SERINC2, SERINC5, SERPINA1, SERPINA3, SERPINF1, SERPING1, SESN1, SETBP1, SEZ6L, SFMBT1, SFN, SFRP1, SFRP4, SFT2D2, SFTPB, SGCE, SGF29, SGK2, SGPL1, SH2D2A, SH2D3C, SH3BGRL, SH3BP5, SH3PXD2A, SHC2, SHC3, SHCBP1, SHISAL1, SHMT2, SHTN1, SIDT1, SIGLEC1, SIM2, SIPA1L3, SIX1, SKA1, SKIL, SKP2, SLAMF7, SLAMF8, SLC11A1, SLC11A2, SLC12A2, SLC12A4, SLC12A8, SLC14A1, SLC16A2, SLC16A3, SLC19A1, SLC20A1, SLC22A17, SLC23A2, SLC24A3, SLC25A10, SLC25A13, SLC25A15, SLC25A16, SLC25A42, SLC26A2, SLC26A6, SLC29A2, SLC2A1, SLC2A3, SLC2A6, SLC31A1, SLC34A2, SLC35A2, SLC35A3, SLC35E3, SLC35F5, SLC36A1, SLC37A1, SLC38A1, SLC38A7, SLC39A4, SLC39A8, SLC4A3, SLC4A7, SLC50A1, SLC5A1, SLC5A6, SLC67A2, SLC6A14, SLC6A20, SLC7A1, SLC7A2, SLC7A5, SLC8A1, SLC9A2, SLCO2A1, SLIT3, SLPI, SMARCA2, SMARCA4, SMARCC1, SMARCD3, SMC2, SMC4, SMG6, SMPDL3B, SMTN, SMYD2, SNAI2, SNAPC2, SNCAIP, SNCG, SNED1, SNPH, SNTB1, SOBP, SOCS2, SOD3, SORBS1, SORBS3, SORD, SORT1, SOX17, SOX18, SPAG4, SPAG5, SPARC, SPARCL1, SPART, SPATS2, SPDEF, SPEG, SPINK1, SPINK5, SPINT1, SPINT2, SPP1, SPRING1, SPSB1, SPTBN2, SQLE, SRD5A3, SREBF1, SRF, SRPK1, SSBP2, SSPN, SST, ST14, ST3GAL5, STARD13, STAT1, STAT5A, STAT5B, STC2, STIL, STK26, STMN1, STMN3, STOM, STON1, STX2, STX3, STX6, STXBP1, STXBP2, STXBP6, SULT1C2, SULT2B1, SUV39H2, SVEP1, SVIL, SYDE1, SYK, SYNE1, SYNGR1, SYNM, SYNPO, SYT13, SYT17, TACC1, TACC3, TACSTD2, TAF13, TAGLN, TALDO1, TARS1, TBC1D1, TBC1D2B, TBC1D30, TBL1X, TBX2, TBX3, TCEAL1, TCEAL4, TCF4, TDG, TDP1, TDRKH, TEC, TEDC2, TEF, TEK, TESMIN, TET3, TFAP2A, TFB2M, TFCP2L1, TFF3, TFPI, TFRC, TGFA, TGFB1I1, TGFB3, TGFBR2, TGFBR3, TGM2, THBD, THBS1, THBS2, THBS4, THRA, THRB, THY1, TIAM1, TIE1, TIGAR, TIMELESS, TIMP2, TIMP3, TIPARP, TJP3, TK1, TKT, TLE4, TLN1, TLR2, TM7SF2, TMC5, TMC6, TMEM109, TMEM132A, TMEM158, TMEM165, TMEM204, TMEM33, TMEM43, TMEM47, TMEM63A, TMEM8B, TMEM97, TMOD1, TMPO, TMPRSS2, TMPRSS4, TMT1A, TNFAIP2, TNFRSF10B, TNFRSF1B, TNFRSF21, TNFSF15, TNNC1, TNNI3, TNNT1, TNS1, TNS2, TNXB, TOM1L1, TOM1L2, TONSL, TOP1, TOP2A, TOPBP1, TOX, TP53I3, TPD52, TPGS2, TPI1, TPM1, TPM2, TPM3, TPPP, TPPP3, TPSAB1, TPSB2, TPX2, TRAF4, TRAIP, TRANK1, TRIB3, TRIM17, TRIM2, TRIM29, TRIP13, TRMT9B, TROAP, TRPM2, TRPM4, TRPS1, TRPV4, TSC22D3, TSPAN1, TSPAN13, TSPAN2, TSPAN4, TSPAN5, TSPAN7, TSPOAP1, TSPYL2, TSPYL5, TTC13, TTC39A, TTF2, TTK, TTLL4, TUB, TUBA1C, TUBB2B, TUBB3, TUBB4A, TUBB6, TUFT1, TXNIP, TYMP, TYMS, TYRO3, UBE2C, UBE2S, UCHL1, UCHL3, UCP2, UGDH, UGGT1, UGT8, URB2, USH1C, USP18, UST, VAMP2, VAMP5, VAMP8, VAV1, VAV3, VCAM1, VDAC1, VDR, VEGFC, VNN1, VRK1, VSTM4, VTCN1, VWA7, VWF, WASF1, WASF3, WDHD1, WDR12, WDR62, WDR76, WFDC1, WFDC2, WFS1, WNT11, WNT2, WNT4, WNT7B, WWC1, XBP1, XDH, XPOT, YARS2, YBX2, ZBTB38, ZBTB7B, ZCCHC24, ZDHHC13, ZDHHC14, ZEB2, ZFP36, ZFTA, ZFYVE21, ZNF107, ZNF117, ZNF124, ZNF165, ZNF468, ZNF552, ZNF675, ZNF682, ZNF750, ZNF93, ZSCAN16, ZSCAN18, ZWILCH, ZWINT, ZYX
